Gene lists read by software from the paper's tables and supplementary files (Rummagene). Names were converted to human gene symbols, whatever the organism studied; row order is not kept.

Genes (130): HLA-B, SOX17, MYC, SERPINB4, FAM86B1, NSD3, AKT1, TENT5D, TEK, PDPK1, BARD1, POLD1, CXCR4, KMT2A, PALB2, ERCC5, H3C14, NOTCH1, RAB6C, SOX9, PRKAR1A, ICOSLG, BRCA1, MCL1, RAD21, MTTP, MLH1, PTPRT, DNMT3B, MSH3, TCF3, INPP4B, BRCA2, ZNF737, MET, NTHL1, NBN, CSF1R, RICTOR, RASA1, NTRK1, SDHC, QTMAN, ATM, PAK5, CRLF2, MDC1, IRS1, MPL, NUF2, CPXM2, WWC3, RECQL4, GRIN2A, MST1, ELF3, FAT1, ELOC, PREX2, LATS1, SERPINB3, BLM, SLX4, PAK1, DAB2, ASXL1, CDC73, ANKRD11, PGR, PIK3C2G, FANCC, KMT2D, HLA-A, AXIN2, GNAS, H3-3B, KDM5A, PARP1, AGO2, ERBB3, TBX3, RAB11FIP1, TRAF7, PRDM14, AXIN1, PARD3B, NAALADL2, COP1, SPEN, IGF1R, SMARCB1, PIK3R1, RIT1, SDHA, IDH1, NOTCH4, TSC2, H3C13, HLA-C, APC, SHQ1, ID3, AXL, CD79B, CREBBP, IKBKE, KMT5A, FOXA1, MAPK3, TCF7L2, MDM4, EAPP, ZFYVE27, ERCC4, TP53BP1, LYN, CSF3R, TERT, RETNLB, SOCS1, RPTOR, FREM1, KMT2C, NSFL1C, RAD50, DDR2, SRSF2, IL7R, DROSHA, SLC27A6
Column: media-1.xlsx-Sheet1-Tumor_type

Paper: PMC11100591
